Paper: PMC11972471
Gene lists read by software from the paper's tables and supplementary files (Rummagene). Names were converted to human gene symbols, whatever the organism studied; row order is not kept.

Column: 12967_2025_6323_MOESM10_ESM.xlsx-MSigDB_Hallmark_2020-Genes; 12967_2025_6323_MOESM10_ESM.xlsx-MSigDB_Oncogenic_Signatures-Genes
Genes (12): BCR, CACNA1C, CACNA1E, CDH4, DHX57, EOMES, MDM2, PIGO, SCN3A, SLITRK3, THBS2, VPS13B

Column: 12967_2025_6323_MOESM10_ESM.xlsx-MSigDB_Computational-Genes
Genes (11): BCR, BLTP1, CACNA1C, CDH4, ERBB4, MDM2, PIGO, SEC31A, SETD2, THBS2, VPS13B

Column: 12967_2025_6323_MOESM10_ESM.xlsx-KEGG_2019_Human-Genes
Genes (10): CACNA1C, CDH4, ERBB4, IQGAP3, MDM2, NUP98, PIGO, SEC31A, THBS2, ZNF25

Column: 12967_2025_6323_MOESM10_ESM.xlsx-WikiPathways_2019_Human-Genes
Genes (11): AASS, BCR, CACNA1C, CDH4, EOMES, ERBB4, IQGAP3, MDM2, SEC31A, SETD2, THBS2

Column: 12967_2025_6323_MOESM10_ESM.xlsx-GO_Molecular_Function_2018-Genes
Genes (15): AASS, BCR, CACNA1C, CACNA1E, CDH4, DHX57, EOMES, ERBB4, MDM2, NUP98, PIEZO2, PIGO, SCN3A, SETD2, XIRP2

Column: 12967_2025_6323_MOESM10_ESM.xlsx-GO_Biological_Process_2018-Genes
Genes (18): AASS, BCR, BLTP1, CACNA1C, CACNA1E, CDH4, DHX57, EOMES, ERBB4, MDM2, NUP98, PIEZO2, PIGO, SCN3A, SEC31A, SETD2, SLITRK3, THBS2

Column: 12967_2025_6323_MOESM11_ESM.xlsx-MSigDB_Hallmark_2020-Genes; 12967_2025_6323_MOESM11_ESM.xlsx-MSigDB_Oncogenic_Signatures-Genes
Genes (20): ARPP21, BRIP1, FAT2, ITGAE, ITGB4, ITPK1, KCNB2, LAMA1, LPO, PTPRU, RYR3, SACS, SEMA5B, SLITRK5, SPART, SYNE1, TNS1, TRPC4, TRPC5, TYR

Column: 12967_2025_6323_MOESM11_ESM.xlsx-MSigDB_Computational-Genes
Genes (19): BRIP1, CHAMP1, DYNC2H1, FAT2, HERC2, HUWE1, ITGAE, ITGB4, KCNB2, MS4A14, PSMD1, PTPRU, RCOR3, RUSC1, RYR3, SLITRK5, SYNE1, TNS1, TYR

Column: 12967_2025_6323_MOESM11_ESM.xlsx-BioPlanet_2019-Genes
Genes (18): BRIP1, DYNC2H1, HUWE1, IQSEC3, ITGAE, ITGB4, ITPK1, KCNB2, LAMA1, MUC19, PSMD1, PTPRU, RUSC1, RYR3, SACS, SYNE1, TNS1, TYR

Column: 12967_2025_6323_MOESM11_ESM.xlsx-KEGG_2019_Human-Genes
Genes (9): BRIP1, DYNC2H1, IQSEC3, ITGB4, ITPK1, LAMA1, PSMD1, RYR3, TYR

Column: 12967_2025_6323_MOESM11_ESM.xlsx-GO_Molecular_Function_2018-Genes
Genes (18): ASXL3, BRIP1, DYNC2H1, HERC2, ITGB4, ITPK1, KCNB2, PSMD1, PTPRU, RCOR3, RUSC1, RYR3, SACS, SEMA5B, SYNE1, TRPC4, TYR, WDR35

Column: 12967_2025_6323_MOESM11_ESM.xlsx-GO_Biological_Process_2018-Genes
Genes (24): ASXL3, BRIP1, CHAMP1, FAT2, HERC2, HUWE1, ITGB4, ITPK1, KCNB2, LPO, MT-CO3, MUC19, PSMD1, PTPRU, RCOR3, RYR3, SACS, SEMA5B, SLITRK5, SYNE1, TRPC4, TRPC5, TYR, WDR35

Column: 12967_2025_6323_MOESM12_ESM.xlsx-GO_Molecular_Function_2018-Genes
Genes (99): ACADVL, ADRB2, ALDOC, APOA2, APRT, ARSA, ATP6V0B, B3GNT7, BAG5, BCL2L2, BIRC7, CAMK1, CBX8, CCNA2, CCR1, CD81, CDK5R1, CDO1, CHPF, CHRNG, CITED1, CKS2, CLEC12B, CNTF, CREB3, CRP, CTAGE8, CXCL10, CYBA, CYP8B1, DCLRE1B, DLL1, DNASE1L1, DUOX2, ECD, ELL3, ELOVL1, EOMES, FABP3, FGF7, FUT7, FZD1, GJB3, GNB3, GPS2, GRIN2C, HDAC10, HSD3B7, HYAL3, IGFALS, INHBE, IRF9, KAT2A, KIF20A, KRT14, LAT, MAPK7, MIF, MST1, MYD88, NAA10, NCBP2, NDOR1, NT5DC2, NTHL1, NUDT4, OPN1LW, OR56A4, OR6T1, PAGR1, PCK2, PCYT2, PPCS, PPP1R9B, PRRT2, PSMC5, PYCR1, RAB34, RBM24, RDH5, RPP21, RPUSD3, SCT, SEC61B, SHMT2, SIT1, SLC10A3, SLC35A2, SLC39A5, SMCR8, TAOK2, TLR2, TLR9, TPP1, TSPAN4, TUBB4B, TWF1, UCN2, VASN

Column: 12967_2025_6323_MOESM13_ESM.xlsx-MSigDB_Hallmark_2020-Genes; 12967_2025_6323_MOESM13_ESM.xlsx-MSigDB_Oncogenic_Signatures-Genes
Genes (6): DEFA1, HSPB2, SRPK3, TYMP, UGT1A5, ZMYND19

Column: 12967_2025_6323_MOESM13_ESM.xlsx-BioPlanet_2019-Genes
Genes (6): DEFA1, HSPB2, MOAP1, OR10G9, TYMP, UGT1A5

Column: 12967_2025_6323_MOESM13_ESM.xlsx-KEGG_2019_Human-Genes
Genes (6): DEFA1, EME2, HSPB2, OR10G9, TYMP, UGT1A5

Column: 12967_2025_6323_MOESM13_ESM.xlsx-GO_Molecular_Function_2018-Genes
Genes (7): DAZ4, EME2, MPC1L, OR10G9, SRPK3, TYMP, UGT1A5

Column: 12967_2025_6323_MOESM13_ESM.xlsx-GO_Biological_Process_2018-Genes
Genes (12): DAZ4, DEFA1, DPH3, EME2, HSPB2, MOAP1, MT-CO3, OR10G9, SCAMP3, SRPK3, TYMP, UGT1A5

Column: 12967_2025_6323_MOESM15_ESM.xlsx-MSigDB_Hallmark_2020-Genes; 12967_2025_6323_MOESM15_ESM.xlsx-MSigDB_Oncogenic_Signatures-Genes
Genes (12): DDX50, DSTYK, KATNAL1, KCNQ4, PCDHGA9, POLE2, RAPGEF1, RBMS1, SLC15A3, SLC25A30, TBPL1, WDR36

Column: 12967_2025_6323_MOESM15_ESM.xlsx-MSigDB_Computational-Genes
Genes (8): DDX50, HEATR5B, KATNAL1, POLE2, RAPGEF1, RBMS1, TBPL1, WDR36

Column: 12967_2025_6323_MOESM15_ESM.xlsx-BioPlanet_2019-Genes
Genes (7): CLK3, KCNQ4, POLE2, RAPGEF1, RBMS1, SLC15A3, TBPL1

Column: 12967_2025_6323_MOESM15_ESM.xlsx-KEGG_2019_Human-Genes
Genes (6): GADL1, KCNQ4, POLE2, RAPGEF1, TBPL1, WDR36

Column: 12967_2025_6323_MOESM15_ESM.xlsx-GO_Molecular_Function_2018-Genes
Genes (9): DACH2, DDX50, GADL1, KATNAL1, KCNQ4, POLE2, RBMS1, SLC15A3, TBPL1

Column: 12967_2025_6323_MOESM15_ESM.xlsx-GO_Biological_Process_2018-Genes
Genes (18): CLK3, DACH2, DDX50, DSTYK, GADL1, HEATR5B, KATNAL1, KCNQ4, MT-CO1, MT-CO3, PCDHGA9, POLE2, RAPGEF1, RBMS1, SLC15A3, SLC25A30, TBPL1, WDR36

Column: 12967_2025_6323_MOESM16_ESM.xlsx-supplemental_table_3-Hugo_Symbol
Genes (25): AASS, BCR, BLTP1, CACNA1C, CACNA1E, CDH4, CMYA5, DHX57, EOMES, ERBB4, IQGAP3, MDM2, NUP98, PIEZO2, PIGO, POLQ, RGS22, SCN3A, SEC31A, SETD2, SLITRK3, THBS2, VPS13B, XIRP2, ZNF25

Column: 12967_2025_6323_MOESM16_ESM.xlsx-supplemental_table_4-Hugo_Symbol
Genes (34): ARPP21, ASXL3, BRIP1, CHAMP1, DYNC2H1, FAT2, HERC2, HUWE1, IQSEC3, ITGAE, ITGB4, ITPK1, KCNB2, LAMA1, LPO, MS4A14, MT-CO3, MUC19, OVCH1, PSMD1, PTPRU, RCOR3, RUSC1, RYR3, SACS, SEMA5B, SLITRK5, SPART, SYNE1, TNS1, TRPC4, TRPC5, TYR, WDR35

Column: 12967_2025_6323_MOESM16_ESM.xlsx-supplemental_table_5-gene
Genes (60): AASS, ARPP21, ASXL3, BCR, BLTP1, BRIP1, CACNA1C, CACNA1E, CDH4, CHAMP1, CMYA5, DHX57, DYNC2H1, EOMES, ERBB4, FAT2, HERC2, HUWE1, IQGAP3, IQSEC3, ITGAE, ITGB4, ITPK1, KCNB2, LAMA1, LPO, MDM2, MS4A14, MT-CO3, MUC19, NUP98, OVCH1, PIEZO2, PIGO, POLQ, PSMD1, PTPRU, RCOR3, RGS22, RUSC1, RYR3, SACS, SCN3A, SEC31A, SEMA5B, SETD2, SLITRK3, SLITRK5, SPART, SYNE1, THBS2, TNS1, TRPC4, TRPC5, TYR, VPS13B, WDR35, XIRP2, ZNF25, ZNF257

Column: 12967_2025_6323_MOESM16_ESM.xlsx-supplemental_table_10-Hugo_Symbol
Genes (604): ABCA1, ABCA10, ABCA13, ACAN, ACE, ACLY, ACOX2, ACVR1C, ACY1, ADAM33, ADAMDEC1, ADAMTS18, ADAMTS19, ADAMTS20, ADAMTS3, ADAMTS8, ADAMTS9, ADAMTSL3, ADCY8, ADGB, AFF2, AHNAK, AHNAK2, AKAP3, ALDOB, ALPI, ALS2CL, AMIGO3, AMPD1, AMPD3, ANK2, ANKRD17, ANKRD18A, ANKRD26, AP3M2, APEH, ARAP2, AREL1, ARFGEF1, ARFGEF3, ARHGAP31, ARHGAP42, ARHGAP5, ARHGEF3, ARHGEF6, ARID1B, ASB4, ASCC1, ASCC3, ASTN1, ASXL1, ATAD5, ATM, ATN1, ATP2B2, ATP2B4, ATP2C2, ATP6V1H, ATRX, B4GALNT2, B4GALNT3, BAZ2A, BAZ2B, BBOF1, BCOR, BHLHE40, BIRC6, BLTP3B, BOC, BRCA1, BRCA2, BSDC1, C16orf96, C18orf63, CAD, CAMSAP1, CAMSAP2, CAND1, CASC3, CASD1, CATSPERB, CCAR2, CCDC110, CCDC148, CCDC191, CCDC42, CCDC78, CCDC88C, CCNF, CCT6B, CD163, CD163L1, CD244, CD96, CDAN1, CDC42BPB, CDK4, CDKL5, CDKN2AIP, CENPF, CEP112, CEP126, CEP57, CFAP45, CFAP54, CFAP65, CFI, CHAMP1, CHD2, CHD4, CHD6, CHD7, CHI3L1, CHL1, CHMP4A, CINP, CKMT2, CLASP2, CLCN5, CLEC16A, CLMN, CLU, CLUL1, CMYA5, CNGB1, CNTRL, COL3A1, COL4A6, COL5A1, COL6A6, COL8A1, COPB1, COPB2, CRB2, CRP, CRYBA1, CSMD2, CSMD3, CTNND2, CUBN, DBF4B, DCBLD2, DCDC1, DCLK3, DDIAS, DDX27, DENND4C, DEPDC5, DGKZ, DHX57, DIAPH1, DIP2C, DIXDC1, DLGAP1, DMTF1, DMXL1, DMXL2, DNAAF11, DNAAF9, DNAH2, DNAH5, DNAJC13, DNAJC5G, DNAJC7, DNHD1, DOCK10, DOCK11, DOCK3, DPPA4, DRC4, DSCAM, DSEL, DYNC1H1, DYNC1LI1, DZIP3, EBLN1, EEA1, EIF2AK4, ELF3, EML1, EML5, ENGASE, ENTPD4, EPHA4, EPHA7, EPX, ERC2, ERG, ERMAP, ESR1, ETFA, ETV1, EVX1, EXOC4, F8, FAM117A, FAM120A, FAM193A, FAM90A1, FANCI, FAT1, FBN2, FBXL19, FDFT1, FGD4, FGD5, FLNB, FMN2, FMR1, FN1, FNDC1, FNDC3A, FRMPD1, FRS2, FXR1, G3BP2, GABRG3, GART, GASK1A, GC, GEMIN4, GGT6, GHR, GLI1, GLIS3, GLRA3, GLS2, GMPPA, GNAI2, GOLGB1, GRIA4, GRIK2, GRIPAP1, GSE1, GUCY2D, HASPIN, HAUS6, HAUS7, HCFC2, HECTD1, HERC2, HEXD, HIPK1, HIVEP1, HMGXB3, HNF1B, HPS3, HSP90B1, HTATSF1, HTT, HYAL2, ICE1, IGF2R, IGFN1, IGSF3, IL16, IMPACT, INO80, INTU, IPO8, IQCC, IQGAP3, IRAK3, ISM1, ISOC1, ITGAD, ITPR2, ITSN1, JAG2, KCNA1, KCNQ3, KDM5C, KDM6B, KIAA1549, KIF1C, KIF21A, KIF27, KLHL18, KLHL4, KNL1, KRT26, KRT39, L1CAM, LAMA3, LAMC1, LARP1, LNP1, LPIN1, LRCH2, LRCH3, LRGUK, LRRC23, LRRC37B, LRRK1, LRRK2, LRTM3, LTN1, LZTS1, MALRD1, MANBA, MAOB, MAP9, MAPK8IP3, MAST4, MCC, MDM4, ME2, MED23, MED24, MEIS2, MFAP5, MFSD6, MGA, MICAL2, MICAL3, MICU3, MID2, MINK1, MOG, MOSPD1, MPEG1, MPPE1, MRTFB, MST1R, MT-ATP6, MT-ND4, MUC19, MUC6, MVP, MXRA5, MYCBPAP, MYH6, MYH7, MYH8, MYO18A, MYOM1, MYT1L, NAA35, NAPG, NBAS, NBR1, NCAPD3, NCKAP1L, NCOA2, NCOR1, NEBL, NFRKB, NFS1, NHS, NHSL2, NIBAN1, NLRC5, NME2, NONO, NOTCH2, NOXRED1, NPAP1, NRF1, NRIP1, NSMAF, NUP107, NUP160, NUP214, OFD1, OR11H6, OR4D2, OR5V1, OR6J1, OSBPL10, OTOA, OTOF, OXR1, P3H1, PALLD, PAQR3, PARP8, PCDHA4, PCDHAC2, PCLO, PCSK5, PDE8A, PDHA1, PDK4, PFAS, PHF23, PHLDB2, PIK3CA, PIKFYVE, PIWIL2, PKHD1, PKP2, PLCB1, PLCL2, PLEKHH2, PLXNA3, PMS1, POLR2A, PPP1R9A, PPP2R1B, PRICKLE2, PRKCQ, PRKDC, PSMC5, PTGER2, PTGIS, PUM3, PXDNL, QRICH2, R3HDM2, RALA, RASA1, RBM26, RBM6, RCOR3, REP15, REPS2, RESF1, RFWD3, RGS9, RGSL1, RHBDL3, RIPOR2, RIPOR3, RNF123, RNF212B, RNF31, RNF43, ROBO2, ROBO4, ROCK2, ROR2, ROS1, RPE, RRAGC, RRS1, RSF1, RSL1D1, RTCB, RTEL1, RTL9, RUSC2, RYR2, SART3, SCAF4, SCAND3, SCN10A, SCRN1, SEC16B, SEC24B, SEL1L2, SELP, SEMA3A, SEMA3E, SEMA5A, SEMA6D, SERINC3, SETD5, SGSM2, SIK2, SLC10A7, SLC12A5, SLC19A3, SLC22A2, SLC25A27, SLC27A4, SLC28A3, SLC2A1, SLC35F6, SLC4A3, SLC5A8, SLC6A12, SLC6A19, SLC6A20, SLC9A8, SLFN12L, SLX4, SMCR8, SMG5, SNX10, SON, SOX6, SPATA16, SPATA3, SPATA7, SPIC, SPIN4, SPINK5, SPOCD1, SPTA1, SRGAP3, ST3GAL6, STAB1, STAB2, STAG2, STAT4, STEAP4, STK26, STK31, STK4, STOML1, STX16, SUCO, SUPT16H, SUPT20H, SUPT7L, SVIL, SYNE1, TAF4B, TAF6L, TAOK1, TBC1D1, TBC1D13, TBCD, TBL1XR1, TBX4, TDRD15, TDRD9, TENM1, TEP1, TET2, TEX10, TFIP11, TGIF1, TGM1, THOC2, TICRR, TLR8, TMCO1, TMED10, TMOD2, TMPRSS11B, TMPRSS2, TMPRSS7, TNKS, TNMD, TNRC6C, TOP1, TOP2A, TP53BP1, TRAPPC11, TRAPPC8, TRIM23, TRIM24, TRIM60, TRPC4, TRPM3, TRPM5, TRPM6, TRPM7, TSC1, TSHR, TSPAN1, TSR1, TSR3, TTC28, TTLL4, TTLL5, TUBGCP5, UBA6, UBN2, UBP1, UBTF, UGT2A3, UGT2B7, UMODL1, UNC80, USP10, USP35, USP38, UTP20, UTP6, VAV3, VDAC3, VLDLR, WDCP, WDR17, WDR48, WDR93, WIPF2, WNK2, WRN, XPO6, XRCC5, XRN1, ZBTB21, ZDHHC5, ZEB1, ZFAND1, ZFAND2B, ZFAT, ZFP1, ZMYM4, ZNF106, ZNF197, ZNF292, ZNF407, ZNF410, ZNF501, ZNF654, ZNF721, ZNF90, ZNF99, ZP2, ZSWIM3

Column: 12967_2025_6323_MOESM16_ESM.xlsx-supplemental_table_11-Hugo_Symbol
Genes (22): CCDC116, CLK3, DACH2, DDX50, DSTYK, FREM1, GADL1, HEATR5B, KATNAL1, KCNQ4, MT-CO1, MT-CO3, PCDHGA9, POLE2, RAPGEF1, RBMS1, SLC15A3, SLC25A30, TBPL1, TIGD1, VWDE, WDR36

Column: 12967_2025_6323_MOESM16_ESM.xlsx-supplemental_table_12-gene
Genes (1323): ABCA1, ABCA10, ABCA12, ABCA13, ABCB4, ABCB7, ABI3BP, ABTB1, ACACA, ACAD8, ACAN, ACAP2, ACE, ACE2, ACER2, ACIN1, ACKR1, ACLY, ACOX2, ACSM3, ACTN2, ACTR6, ACVR1C, ACY1, ADAD2, ADAM17, ADAM33, ADAMDEC1, ADAMTS18, ADAMTS19, ADAMTS20, ADAMTS3, ADAMTS8, ADAMTS9, ADAMTSL3, ADCY1, ADCY10, ADCY8, ADGB, ADGRA2, ADGRG4, ADGRG5, ADIPOR1, ADNP, AFAP1L1, AFDN, AFF2, AFG2B, AGFG1, AGTPBP1, AGTR1, AHNAK, AHNAK2, AKAP13, AKAP3, ALDOA, ALDOB, ALPI, ALS2CL, ALX3, AMELX, AMIGO3, AMN1, AMOTL1, AMPD1, AMPD3, ANK2, ANKHD1, ANKRD17, ANKRD18A, ANKRD26, ANKRD50, ANKRD52, AP1S2, AP3M2, AP5M1, APBB2, APBB3, APEH, APOB, ARAP2, AREL1, ARFGEF1, ARFGEF3, ARFIP1, ARHGAP27, ARHGAP31, ARHGAP42, ARHGAP5, ARHGEF11, ARHGEF3, ARHGEF33, ARHGEF40, ARHGEF6, ARID1B, ARID2, ARL1, ARL16, ARSB, ARVCF, ASB4, ASCC1, ASCC3, ASIC4, ASIC5, ASTN1, ASXL1, ATAD5, ATM, ATN1, ATP2B2, ATP2B4, ATP2C2, ATP6V1A, ATP6V1H, ATP8A1, ATRX, ATXN1L, AVIL, AXDND1, B4GALNT2, B4GALNT3, B4GALNT4, BAHD1, BAZ1A, BAZ2A, BAZ2B, BBOF1, BBS10, BCL6B, BCOR, BEND5, BFSP2, BHLHE40, BIRC6, BLTP3B, BMF, BMP5, BOC, BPTF, BRCA1, BRCA2, BRD10, BRF2, BRWD1, BSDC1, BSN, BTD, C12orf60, C16orf96, C17orf75, C18orf63, C21orf91, C8orf74, CAB39L, CACNA1D, CACNA1G, CACNA1S, CACNA2D2, CAD, CADPS2, CAMSAP1, CAMSAP2, CAND1, CASC3, CASD1, CATSPERB, CBX3, CBY2, CCAR2, CCDC110, CCDC116, CCDC13, CCDC148, CCDC170, CCDC191, CCDC42, CCDC78, CCDC88C, CCL18, CCN2, CCNF, CCR2, CCT6B, CCT8L2, CD101, CD163, CD163L1, CD244, CD46, CD55, CD96, CDAN1, CDC42BPB, CDH2, CDK4, CDKL5, CDKN2AIP, CDON, CEBPE, CEMIP, CENPF, CEP112, CEP126, CEP162, CEP250, CEP57, CERS3, CFAP45, CFAP47, CFAP54, CFAP65, CFAP91, CFI, CGNL1, CHAMP1, CHD2, CHD4, CHD6, CHD7, CHI3L1, CHL1, CHML, CHMP4A, CHRNA4, CHSY1, CINP, CKLF, CKMT2, CLASP2, CLCN5, CLDN23, CLEC12B, CLEC16A, CLEC1B, CLEC9A, CLK3, CLMN, CLU, CLUL1, CMYA5, CNGB1, CNGB3, CNOT4, CNTD1, CNTF, CNTRL, COASY, COL20A1, COL3A1, COL4A1, COL4A6, COL5A1, COL6A5, COL6A6, COL8A1, COL9A2, COPB1, COPB2, CPAP, CPB2, CPLX3, CPOX, CRB2, CREB5, CRP, CRTC3, CRYBA1, CRYBG3, CSF3R, CSK, CSMD2, CSMD3, CSPG5, CSRNP3, CTC1, CTCFL, CTDSP1, CTDSPL, CTNND2, CTSV, CTTNBP2, CUBN, CXorf38, CYLC2, CYP39A1, CYP4A22, DACH2, DAW1, DBF4B, DCAF8L1, DCBLD2, DCC, DCD, DCDC1, DCHS1, DCHS2, DCLK3, DCLRE1B, DCLRE1C, DCTN5, DDIAS, DDR2, DDX10, DDX11, DDX21, DDX25, DDX27, DDX50, DEAF1, DEK, DENND4C, DEPDC5, DGCR2, DGKB, DGKQ, DGKZ, DHX57, DIAPH1, DIP2C, DIXDC1, DKC1, DLC1, DLGAP1, DMTF1, DMXL1, DMXL2, DNAAF11, DNAAF9, DNAH11, DNAH12, DNAH2, DNAH5, DNAH7, DNAJC13, DNAJC5B, DNAJC5G, DNAJC7, DNHD1, DNM1L, DOCK10, DOCK11, DOCK3, DOCK8, DOP1A, DPPA4, DRC4, DSCAM, DSEL, DSP, DST, DSTYK, DTX3L, DUSP10, DUSP12, DYNC1H1, DYNC1LI1, DYNC2H1, DZIP3, EBLN1, EEA1, EEIG2, EFTUD2, EIF2AK4, EIF5A2, ELF3, ELF4, ELP6, EMD, EML1, EML5, ENGASE, ENO2, ENTPD3, ENTPD4, EOGT, EPB41L4A, EPHA4, EPHA7, EPX, ERBIN, ERC2, ERG, ERGIC2, ERGIC3, ERMAP, ESCO1, ESR1, ETFA, ETNK1, ETNK2, ETV1, EVC2, EVX1, EXOC4, EYS, F5, F8, FAM111A, FAM117A, FAM120A, FAM193A, FAM229A, FAM90A1, FANCA, FANCI, FASN, FAT1, FAT2, FBF1, FBN1, FBN2, FBP1, FBXL19, FBXO15, FBXO40, FCN1, FDFT1, FEM1C, FGD4, FGD5, FGD6, FGF13, FLNA, FLNB, FLT1, FLVCR1, FMN2, FMR1, FN1, FN3K, FNDC1, FNDC3A, FRAS1, FREM1, FRMPD1, FRS2, FRY, FRYL, FTMT, FUBP3, FXR1, FYCO1, G3BP2, GABRA3, GABRG3, GADL1, GAK, GAPDH, GART, GASK1A, GATA2, GATA5, GATB, GC, GCM2, GCNT1, GCNT4, GCOM1, GEMIN4, GFER, GFRA3, GGNBP2, GGT6, GHDC, GHR, GHRHR, GLI1, GLIS3, GLRA3, GLS2, GMEB1, GMPPA, GNAI2, GOLGA5, GOLGB1, GOLM1, GOT1L1, GOT2, GPC4, GPC6, GPR37, GRAMD1C, GREB1L, GRIA1, GRIA4, GRIK2, GRIPAP1, GSE1, GUCY2D, H3-3B, HACE1, HASPIN, HAUS1, HAUS6, HAUS7, HCFC2, HCN1, HDAC6, HEATR5B, HECTD1, HELQ, HEPHL1, HERC2, HEXD, HIGD1A, HIPK1, HIPK2, HIVEP1, HLX, HM13, HMGXB3, HNF1B, HPS3, HSD17B2, HSD17B3, HSP90B1, HSPA5, HSPA9, HTATSF1, HTT, HUWE1, HYAL2, IBTK, ICE1, IFI16, IFIH1, IGF2R, IGFN1, IGSF1, IGSF3, IGSF8, IGSF9, IL10RB, IL16, IL33, IMPACT, IMPG2, INF2, INHA, INO80, INO80E, INSRR, INTU, IP6K1, IPO13, IPO4, IPO8, IQCC, IQGAP3, IRAK3, IRAK4, IREB2, IRF8, ISM1, ISOC1, ITGAD, ITM2B, ITPR1, ITPR2, ITSN1, JAG2, JAM2, KANK1, KATNAL1, KBTBD12, KCNA1, KCNA4, KCNB1, KCND2, KCND3, KCNJ10, KCNJ2, KCNQ3, KCNQ4, KDM3B, KDM4C, KDM5A, KDM5B, KDM5C, KDM6B, KEL, KHDRBS1, KIAA1549, KIAA1614, KIDINS220, KIF14, KIF1C, KIF21A, KIF27, KIF3B, KIF3C, KLF8, KLHDC8A, KLHL18, KLHL4, KLHL7, KNL1, KRABD1, KREMEN2, KRT10, KRT23, KRT24, KRT26, KRT37, KRT39, KRTAP12-3, KSR1, L1CAM, L3MBTL1, LAMA2, LAMA3, LAMC1, LARGE2, LARP1, LARS1, LAYN, LDHD, LGALS3, LGR4, LNP1, LNX2, LOXHD1, LPA, LPIN1, LPP, LRCH2, LRCH3, LRGUK, LRIG1, LRIG2, LRP6, LRRC2, LRRC23, LRRC37B, LRRC46, LRRC63, LRRC69, LRRK1, LRRK2, LRTM3, LTN1, LVRN, LY75-CD302, LZTS1, MACROD2, MAGEA10, MAK, MALRD1, MANBA, MAOB, MAP1A, MAP2, MAP3K5, MAP9, MAPDA, MAPK8IP3, MAST4, MASTL, MATN1, MBTD1, MC2R, MCC, MCCC2, MCM2, MDM4, ME2, MED1, MED23, MED24, MEIOB, MEIS2, MELK, METTL14, METTL9, MFAP5, MFGE8, MFSD6, MFSD6L, MGA, MGAM, MGAT5B, MICAL2, MICAL3, MICU3, MID2, MINK1, MLKL, MNS1, MOCS3, MOG, MOSPD1, MPEG1, MPPE1, MRTFB, MST1R, MT-ATP6, MT-CO1, MT-CO3, MT-ND4, MTHFD1L, MTRF1, MUC19, MUC2, MUC6, MVP, MXRA5, MYBPC1, MYCBPAP, MYH6, MYH7, MYH7B, MYH8, MYL11, MYLK4, MYO18A, MYO5B, MYO9A, MYOM1, MYT1L, N4BP2, NAA35, NAALAD2, NAB2, NAPG, NAV1, NAV3, NBAS, NBEA, NBR1, NCAPD3, NCDN, NCKAP1L, NCOA2, NCOA6, NCOR1, NDRG4, NEBL, NECAB2, NECTIN3, NEIL3, NELL2, NEURL4, NFRKB, NFS1, NGB, NHS, NHSL2, NIBAN1, NID2, NIPAL1, NLGN1, NLRC5, NME2, NME4, NMUR1, NMUR2, NONO, NOTCH1, NOTCH2, NOVA1, NOXRED1, NPAP1, NPAS3, NPHP3, NPM2, NR2F2, NR3C2, NRF1, NRG1, NRIP1, NSA2, NSMAF, NTSR1, NUCLEOLIN, NUP107, NUP153, NUP160, NUP214, NUP88, NXF3, NYNRIN, OFD1, OGFR, OLIG1, OPN1SW, OR11H6, OR13C4, OR1L4, OR2A2, OR2F1, OR2H1, OR2S2, OR4D2, OR51D1, OR51E1, OR5AS1, OR5B21, OR5F1, OR5H15, OR5I1, OR5V1, OR6C4, OR6C76, OR6J1, OSBPL10, OSBPL1A, OTOA, OTOF, OXR1, P3H1, P3H4, PAG1, PAH, PALLD, PANK2, PAQR3, PAQR6, PARP4, PARP8, PASD1, PCDHA4, PCDHAC1, PCDHAC2, PCDHB12, PCDHB16, PCDHGA9, PCLO, PCSK5, PDCL, PDE5A, PDE8A, PDE9A, PDHA1, PDK4, PELP1, PEX2, PFAS, PHF10, PHF12, PHF14, PHF21A, PHF23, PHF6, PHF8, PHIP, PHLDB2, PIEZO2, PIGX, PIGZ, PIK3C2G, PIK3CA, PIKFYVE, PITPNM3, PITRM1, PIWIL2, PJA1, PKHD1, PKHD1L1, PKLR, PKP2, PLA2G4E, PLAT, PLCB1, PLCL2, PLEKHH2, PLXNA3, PMS1, PNMA3, POFUT1, POLE2, POLG2, POLR2A, POU2F1, POU3F2, POU6F2, PPA2, PPL, PPM1D, PPM1J, PPP1R9A, PPP2R1B, PREB, PRH1, PRICKLE2, PRKCQ, PRKDC, PROS1, PRPF18, PRPF39, PRPF8, PRR35, PRRT4, PSD2, PSMC5, PSMD11, PTCH1, PTCHD4, PTGER2, PTGIS, PTHLH, PTPN13, PTPRF, PUM3, PURG, PXDNL, PZP, QRICH2, R3HDM2, RAB25, RAB33A, RAD18, RADX, RALA, RALGAPB, RALY, RAPGEF1, RASA1, RBBP5, RBL2, RBM26, RBM28, RBM6, RBMS1, RCOR3, REC114, RECQL, REP15, REPS2, RERG, RERGL, RESF1, RETREG3, RFWD3, RFX3, RFX7, RGP1, RGS4, RGS9, RGSL1, RHBDF2, RHBDL3, RHOT1, RIOX2, RIPOR2, RIPOR3, RNF123, RNF141, RNF145, RNF2, RNF212B, RNF31, RNF43, ROBO2, ROBO4, ROCK2, ROR2, ROS1, RP1L1, RPE, RRAGB, RRAGC, RRS1, RSF1, RSL1D1, RTCB, RTEL1, RTL9, RUFY3, RUSC2, RYR2, SACS, SAG, SART3, SATL1, SCAF4, SCAF8, SCAND3, SCARB2, SCGB2A2, SCN10A, SCN7A, SCN9A, SCRN1, SCYL2, SDR16C5, SEC14L1, SEC16B, SEC24B, SEC31A, SEL1L2, SELP, SEMA3A, SEMA3E, SEMA5A, SEMA6D, SENP7, SERINC3, SERINC5, SERPINA1, SERPINA12, SETD5, SGCG, SGSM2, SHCBP1, SIK2, SKIL, SLA2, SLC10A7, SLC12A5, SLC15A3, SLC16A11, SLC16A4, SLC17A8, SLC19A3, SLC1A1, SLC20A2, SLC22A15, SLC22A2, SLC22A23, SLC22A24, SLC22A25, SLC23A2, SLC25A27, SLC25A30, SLC26A7, SLC27A4, SLC28A3, SLC2A1, SLC30A6, SLC35F6, SLC41A2, SLC49A3, SLC4A3, SLC5A8, SLC6A12, SLC6A14, SLC6A19, SLC6A20, SLC9A6, SLC9A8, SLCO1C1, SLFN11, SLFN12, SLFN12L, SLITRK1, SLITRK3, SLMAP, SLPI, SLX4, SMARCA2, SMARCA5, SMCR8, SMG1, SMG5, SNRPN, SNTG1, SNX10, SNX6, SON, SOX6, SOX9, SPATA16, SPATA2L, SPATA3, SPATA31F1, SPATA31H1, SPATA6L, SPATA7, SPG11, SPHK1, SPHKAP, SPIC, SPIN4, SPINK5, SPINK6, SPOCD1, SPTA1, SRD5A1, SRGAP3, SS18, ST3GAL6, ST7L, STAB1, STAB2, STAG1, STAG2, STARD3NL, STARD9, STAT4, STAU2, STEAP4, STK26, STK3, STK31, STK32B, STK4, STK40, STOML1, STRIP1, STRIP2, STX16, STX7, STXBP3, SUCO, SUPT16H, SUPT20H, SUPT6H, SUPT7L, SVIL, SYBU, SYCP1, SYNE1, SYNPO2, SYNRG, SYT10, SZT2, TACC1, TACR3, TAF1B, TAF4B, TAF6L, TAL1, TAMM41, TAOK1, TAS2R50, TBC1D1, TBC1D13, TBC1D15, TBC1D23, TBC1D25, TBC1D2B, TBCD, TBCK, TBL1XR1, TBPL1, TBX4, TCEAL8, TCEANC, TDRD15, TDRD9, TEAD1, TENM1, TENT5A, TEP1, TET2, TEX10, TEX15, TFIP11, TG, TGFBR1, TGIF1, TGM1, THNSL1, THOC2, THSD7A, THUMPD2, TICRR, TIGD1, TIMM17A, TLN1, TLR8, TLR9, TM9SF4, TMCO1, TMED10, TMEM150C, TMEM235, TMEM263, TMEM266, TMEM31, TMEM44, TMOD2, TMPRSS11B, TMPRSS11F, TMPRSS15, TMPRSS2, TMPRSS7, TNFRSF1A, TNIK, TNKS, TNMD, TNPO3, TNRC6C, TOP1, TOP2A, TP53AIP1, TP53BP1, TP53I11, TP63, TPBG, TRAM1, TRAP1, TRAPPC11, TRAPPC8, TRAT1, TRIM23, TRIM24, TRIM60, TRIM64B, TRIM68, TRIM69, TRIML2, TRIO, TRMO, TRPC4, TRPM3, TRPM5, TRPM6, TRPM7, TSC1, TSHR, TSPAN1, TSPAN7, TSPOAP1, TSR1, TSR3, TTC21B, TTC28, TTC5, TTF2, TTLL4, TTLL5, TTLL8, TUB, TUBGCP3, TUBGCP5, TUBGCP6, TYRO3, UBA1, UBA6, UBASH3B, UBD, UBE2Q2, UBN2, UBP1, UBQLN4, UBQLNL, UBTF, UGT2A3, UGT2B7, UMODL1, UNC79, UNC80, USH2A, USP10, USP35, USP38, UTP11, UTP20, UTP6, VAV3, VDAC3, VGLL1, VIM, VLDLR, VPS13B, VPS26C, VWDE, WASHC3, WDCP, WDHD1, WDR17, WDR36, WDR48, WDR81, WDR93, WIPF2, WIPF3, WNK2, WRN, XIRP2, XPO6, XPO7, XRCC5, XRN1, ZBTB11, ZBTB21, ZBTB3, ZC3H13, ZC3H14, ZCWPW2, ZDHHC5, ZEB1, ZFAND1, ZFAND2B, ZFAT, ZFHX4, ZFP1, ZFYVE19, ZMAT4, ZMYM1, ZMYM3, ZMYM4, ZNF106, ZNF142, ZNF197, ZNF213, ZNF236, ZNF280D, ZNF281, ZNF292, ZNF337, ZNF33A, ZNF343, ZNF407, ZNF410, ZNF484, ZNF501, ZNF589, ZNF654, ZNF721, ZNF80, ZNF804B, ZNF81, ZNF827, ZNF852, ZNF90, ZNF99, ZNRF3, ZP2, ZSWIM3, ZUP1
